Gene lists read by software from the paper's tables and supplementary files (Rummagene). Names were converted to human gene symbols, whatever the organism studied; row order is not kept.

Genes (45): AZU1, AQR, SMC1B, NT5E, ZBTB21, FANCD2, CCDC171, ANKRD36, KLF15, CDKN2A, PNMA1, NR5A2, LILRB3, RNASEH2A, ZNF830, CXCL8, CEP120, BUB1, EEPD1, TDP2, ARHGAP33, ZNF560, MND1, AIFM3, FAM20C, PCNT, CCDC127, ADAMTS1, ASB14, COL4A5, H2BC11, CEP95, CEP350, KIF24, TK1, KCNJ12, ZNF557, MTBP, CFAP20DC, WNT2B, CPAP, RFTN2, LRRC57, SLC5A7, PENK
Column: 41392_2023_1511_MOESM2_ESM.xlsx-E6b_Regulatory_unit_top_genes-Unnamed_1773
Caption: to various clusters using well-established sets of marker genes (Fig. 3c and Supplementary Data **1**)  Supplementary Data 1

Genes (38): ZNF679, ST6GALNAC3, SLC9C2, THEMIS, B3GAT1, AGAP2, SORBS1, KCNH3, PEG10, TTLL7, AKAP3, UPK1B, FOSB, PPP1R16B, ERG, IDH3A, SIGLEC14, PDGFRL, FABP4, PTTG2, IL6R, ATP1A2, IRAG1, ZNF716, DNAAF10, IL17C, ZNF479, BPIFB2, KIAA0753, SLC19A1, NFASC, FAM50B, FAM184B, ZNF676, TRAT1, HCST, ZNF737, ZNF681
Column: 41392_2023_1511_MOESM2_ESM.xlsx-E6b_Regulatory_unit_top_genes-Unnamed_1774
Caption: to various clusters using well-established sets of marker genes (Fig. 3c and Supplementary Data **1**)  Supplementary Data 1

Genes (39): KMT5A, TARS3, RHEBL1, TEKT3, INTS8, CCDC110, CFAP47, SUPT7L, CDNF, LUM, ACTG2, C1QTNF4, KIAA0825, PRB2, CSF3, TMEM213, GNB4, SIPA1L3, NAALADL1, SAMD4A, SEC22A, ZNF43, AURKB, R3HDM1, RGS7BP, MS4A6E, SPATA6L, ZNF555, AGER, MAP1B, PPP1R36, DRD1, EMP3, SART3, BLTP1, TMEM45A, HAS3, PRPF3, MCTP1
Column: 41392_2023_1511_MOESM2_ESM.xlsx-E6b_Regulatory_unit_top_genes-Unnamed_1775
Caption: to various clusters using well-established sets of marker genes (Fig. 3c and Supplementary Data **1**)  Supplementary Data 1

Genes (37): ZG16B, NOXO1, CCDC102B, RNFT2, ELMO3, ZNF687, RNF17, CYP39A1, ATG2B, RPP40, RANGRF, ARHGAP42, GPR88, TTC7A, AMACR, NKG7, C19orf47, AKR7A3, ELK1, RASIP1, WDR70, RTN2, CRYZ, LRP3, FCF1, ZNF138, CTSW, DUSP7, DLST, BORCS6, ATRIP, POT1, RAI2, GNLY, ZNF595, CDH6, SENP1
Column: 41392_2023_1511_MOESM2_ESM.xlsx-E6b_Regulatory_unit_top_genes-Unnamed_1776
Caption: to various clusters using well-established sets of marker genes (Fig. 3c and Supplementary Data **1**)  Supplementary Data 1

Genes (41): DMTF1, ZNF672, PLCXD2, CD209, CENPC, FGFR3, THAP10, AJUBA, MMP15, NCKAP5, SAMD12, ADGRA2, MAF, ZNF14, CBR1, LGMN, DLK2, ITIH5, RHEX, FAM131C, EFEMP1, WNT4, POLQ, PROS1, SCUBE2, PYGB, DGKI, HHAT, BSND, FOXP2, MPPED1, WNT10A, KRT15, PPP1R12B, CA11, SCLT1, CLASP2, RNF223, NCALD, GLTPD2, GOLM1
Column: 41392_2023_1511_MOESM2_ESM.xlsx-E6b_Regulatory_unit_top_genes-Unnamed_1777
Caption: to various clusters using well-established sets of marker genes (Fig. 3c and Supplementary Data **1**)  Supplementary Data 1

Genes (42): THEM4, GSN, NCAPD3, FASTKD2, RILPL1, FSTL3, MLLT11, ZFAND4, TNFRSF14, LPAR5, TMPRSS3, HECTD4, UBE3B, EXO5, ETS1, TRMT2B, IRX2, UST, SNX30, PRKCA, MPP4, AGK, PRRX2, GMEB1, ZKSCAN8, HMCN1, MASTL, DIS3L, FAM217B, ARAP3, MAP4K2, SCD5, CUX1, TEX10, FOS, CASP9, APC, PRKD3, GSTM4, ALKAL1, BRPF1, FANCG
Column: 41392_2023_1511_MOESM2_ESM.xlsx-E6b_Regulatory_unit_top_genes-Unnamed_1778
Caption: to various clusters using well-established sets of marker genes (Fig. 3c and Supplementary Data **1**)  Supplementary Data 1

Genes (45): THYN1, GSTM3, SERGEF, WDR18, PSMD6, OCIAD1, RRP8, SMPD2, C1GALT1C1, BAG2, CEP250, CCDC13, OASL, PLRG1, PTRH2, POC1A, NAT10, ITM2B, LILRB4, ATP5PB, CCNH, PAPSS2, HLA-DRB5, COPS6, ALG6, PCSK1N, SKIC8, OTUD1, CTSL, TXNDC9, HACL1, ZNF432, ZNF526, UBL7, TFPI2, LACTB2, ANXA5, ABCB7, HLA-DRB1, TMEM59, PRKCQ, DNAJB11, YIF1A, EPOR, UFD1
Column: 41392_2023_1511_MOESM2_ESM.xlsx-E6b_Regulatory_unit_top_genes-Unnamed_1779
Caption: to various clusters using well-established sets of marker genes (Fig. 3c and Supplementary Data **1**)  Supplementary Data 1

Genes (40): CXCL14, MLYCD, ANKRD13C, PDILT, ZNF367, RRAGB, ZNF829, DAB1, ASH2L, CCNB1IP1, ZFP82, DIRAS3, COQ3, SLC7A6, UTY, SIT1, C19orf73, CCR6, CDH12, NOTCH1, RNF34, RPAP2, MED15, ASIC4, ZHX2, SLC4A10, TGIF1, KRABD5, GINS2, CERT1, EIF1AY, CRCP, SCN2B, ATL2, CYSLTR1, PROX1, METTL8, MRC2, DBF4B, DNAAF2
Column: 41392_2023_1511_MOESM2_ESM.xlsx-E6b_Regulatory_unit_top_genes-Unnamed_1780
Caption: to various clusters using well-established sets of marker genes (Fig. 3c and Supplementary Data **1**)  Supplementary Data 1

Genes (48): GAS2L2, NAIF1, CPA4, SLC1A3, PPP1R9B, IL17RD, ATG9B, ISG15, SLFN11, CWC22, LATS2, RIGI, ACSM4, HMGXB3, RETN, ZC3HAV1, AMBRA1, TIGD6, AWAT2, ZMAT5, BBS9, MXRA7, TNNC2, RIOK2, TFF1, PLXND1, NRIP1, SLC36A1, RASGRP3, RAB23, DGKQ, TRHDE, AFG1L, RASEF, GLCCI1, TIGAR, CCDC160, NUPR1, FGF12, ODC1, SMG9, UIMC1, TCEAL3, ZDHHC8, PNOC, FGD5, ASIC3, MPPED2
Column: 41392_2023_1511_MOESM2_ESM.xlsx-E6b_Regulatory_unit_top_genes-Unnamed_1781
Caption: to various clusters using well-established sets of marker genes (Fig. 3c and Supplementary Data **1**)  Supplementary Data 1

Genes (45): TPM4, STK11, PADI2, MAGEE1, KAT2B, NRIP3, CTSL, EIF2B2, PTCH2, THEM6, EPG5, SMAD9, FOXO4, HMBOX1, IFI6, ZNF839, SPIB, STN1, PPCDC, PMP22, RRAGD, FAM219A, MUC12, KRT79, CHIT1, CSF3R, PHKG2, GATAD2A, LLGL1, SACK1H, PGAM2, METTL6, SLC14A1, ARHGAP42, PIK3R1, EBF4, CUL5, ZNF879, KRT23, AP2A1, TGFB2, PTPRH, UNKL, GRM5, SLAMF1
Column: 41392_2023_1511_MOESM2_ESM.xlsx-E6b_Regulatory_unit_top_genes-Unnamed_1782
Caption: to various clusters using well-established sets of marker genes (Fig. 3c and Supplementary Data **1**)  Supplementary Data 1

Genes (42): TMEM100, NKAPL, CA11, TRMT13, RBM26, PPARGC1A, LTBP1, MEN1, DPF2, PLEKHD1, KCND3, RABEP2, CHGB, SCGB2A1, IL17RD, NR0B1, CCDC3, FAM199X, PIAS4, NAT1, ADAD2, STAB1, PHYHIP, WNT3A, NOX1, KCNJ1, ANKRD29, PRIMPOL, PKNOX1, KLHDC4, CXCL8, RSRP1, ODC1, SENP7, NOL9, HDAC4, FAM24B, ATP12A, LRRC2, JAM3, SMYD4, DAB1
Column: 41392_2023_1511_MOESM2_ESM.xlsx-E6b_Regulatory_unit_top_genes-Unnamed_1783
Caption: to various clusters using well-established sets of marker genes (Fig. 3c and Supplementary Data **1**)  Supplementary Data 1

Genes (43): CES2, ZMYM1, MT1E, SRSF10, SENP7, ZNF416, PHOSPHO2, MUC15, CLUL1, NAT10, PENK, KCTD19, MTF1, TCF7, NOC3L, NPIPB5, SMC1A, TMEM100, TCEAL2, NUFIP2, PRMT9, HSF4, TRIM5, CLEC4F, NSUN4, CSNK1G1, SPATA7, PRAF2, ZNF470, TAPT1, TRAF6, CSF3, CUL4B, USP49, SPTBN1, C16orf46, CCBE1, KIAA1958, PTDSS2, FER, SNAPC4, ZNF596, TRAPPC2
Column: 41392_2023_1511_MOESM2_ESM.xlsx-E6b_Regulatory_unit_top_genes-Unnamed_1784
Caption: to various clusters using well-established sets of marker genes (Fig. 3c and Supplementary Data **1**)  Supplementary Data 1

Genes (44): CDC20B, SYT13, DORIP1, ENPP4, PNRC1, GNB4, COQ8A, GAB2, CDKAL1, CEACAM21, ADA2, IPO13, KRT16, MSX1, FAF2, PHF12, B3GNT6, TTL, PKDCC, MOBP, FMNL3, CREBL2, IPO7, CCR6, PRUNE2, CLEC16A, DNAJC5B, DENND10, RTN1, SACK1E, FADS3, SIGLEC1, NLN, ABCD1, SAV1, TTC7A, TASL, ESPL1, POFUT3, TIFA, IKZF4, AKIRIN1, SNAP23, PAK6
Column: 41392_2023_1511_MOESM2_ESM.xlsx-E6b_Regulatory_unit_top_genes-Unnamed_1785
Caption: to various clusters using well-established sets of marker genes (Fig. 3c and Supplementary Data **1**)  Supplementary Data 1

Genes (40): VEPH1, ZNF70, USH1C, SCGB3A2, UGT8, PIK3AP1, CRISPLD2, PCDH9, C5AR1, APBB3, DTD2, CORO6, KMT2D, BBS9, AKAP19, CDNF, FBXO41, ARL8A, PMS2, CTNNB1, LYL1, NTRK3, SYDE2, GBGT1, MBD5, TSPAN33, MROH7, AGBL4, ZHX3, TBC1D8, EPHA4, ZNF445, CLDN8, FKBP14, ZNF184, S100A12, CRCP, VARS1, UNC5CL, ARL17A
Column: 41392_2023_1511_MOESM2_ESM.xlsx-E6b_Regulatory_unit_top_genes-Unnamed_1786
Caption: to various clusters using well-established sets of marker genes (Fig. 3c and Supplementary Data **1**)  Supplementary Data 1

Genes (43): CHMP6, CELF4, SLC28A2, SEZ6L, VWA2, SDF4, FGFBP2, ANXA9, BCKDK, TNNI3, LLGL1, IGSF21, LXN, RAB40B, APOC2, RASSF2, SNAPC2, U2AF1L4, S100P, PRDM11, SAMTOR, ZCCHC14, TBX1, TRIM54, AP1B1, GNLY, TOR3A, ARHGEF16, EMILIN1, EEPD1, GFRA1, CD27, TMPRSS11D, ZRANB2, HSD17B14, HLTF, PECR, MAPKAPK3, ASCL3, CARD6, ANKRD44, MLX, PNPLA3
Column: 41392_2023_1511_MOESM2_ESM.xlsx-E6b_Regulatory_unit_top_genes-Unnamed_1787
Caption: to various clusters using well-established sets of marker genes (Fig. 3c and Supplementary Data **1**)  Supplementary Data 1

Genes (32): CPM, SIGLEC5, ZFP69, SYNPO2, UBE2Q2, AIM2, CA11, XIRP2, AP4B1, RNF214, ING5, IKZF1, KIAA1958, DACT2, TBC1D22A, SLF2, CXCL5, KLHL32, CAMKK1, TNFRSF10A, CUL4B, PCDH19, MAN2A1, FRMD4A, ABCA2, RORA, ANLN, SETX, SLC46A1, LMNTD1, FAM53B, RWDD2A
Column: 41392_2023_1511_MOESM2_ESM.xlsx-E6b_Regulatory_unit_top_genes-Unnamed_1788
Caption: to various clusters using well-established sets of marker genes (Fig. 3c and Supplementary Data **1**)  Supplementary Data 1

Genes (44): DNAJC30, ATP6V1C2, MEGF6, ENPP3, NMNAT1, ZNF507, LAMB2, MTERF3, DOLK, GSN, ZNF275, CTSC, DLGAP5, ZNF500, CD207, BORA, ATP6V1B1, FAHD2B, OLFML2A, CLCNKB, AADAC, OLFML2B, HLA-DQB2, SPRYD4, RNF39, H2BC5, AQP3, ZNF607, FAM171B, GJB1, APOBEC3D, APP, GNLY, ZNF786, RARRES2, RAB3GAP1, TOP6BL, CCBE1, FAM167B, AIRIM, H2BC21, ANGPT2, CLCNKA, CPNE1
Column: 41392_2023_1511_MOESM2_ESM.xlsx-E6b_Regulatory_unit_top_genes-Unnamed_1789
Caption: to various clusters using well-established sets of marker genes (Fig. 3c and Supplementary Data **1**)  Supplementary Data 1

Genes (35): DGKG, EGFL8, TBC1D10B, LIG3, DACT2, IL26, PDE7B, LIG4, ELAC2, ABCD1, ATRNL1, MCMDC2, CD300E, MTRF1, TRIM31, CCR4, CCDC68, F10, ZNF267, RESF1, KCNJ2, PIK3R5, KHDC1L, LMNB2, ZSCAN32, SLC38A7, MAVS, RBPJ, NPIPB15, LPCAT1, BTBD8, NFATC1, MYO3A, H2AC20, AP4S1
Column: 41392_2023_1511_MOESM2_ESM.xlsx-E6b_Regulatory_unit_top_genes-Unnamed_1790
Caption: to various clusters using well-established sets of marker genes (Fig. 3c and Supplementary Data **1**)  Supplementary Data 1

Genes (40): DCAF6, SPRED1, KLHL5, CEP164, ATG7, PAPOLG, HIRIP3, AASS, TIGD4, HPCAL1, SULT1E1, IL1RAP, CSNK1G1, PRDM11, DPF1, ATAT1, DGCR2, CMIP, CAPN13, ZNF641, SFXN2, SLC25A27, UGT1A8, IKZF5, UGDH, BCL3, TASOR, ANKS1A, KLHL7, MXI1, SLC19A3, CENPL, VEZF1, C16orf86, ELK1, LYRM2, IRF5, FZD6, CDIP1, DHX57
Column: 41392_2023_1511_MOESM2_ESM.xlsx-E6b_Regulatory_unit_top_genes-Unnamed_1791
Caption: to various clusters using well-established sets of marker genes (Fig. 3c and Supplementary Data **1**)  Supplementary Data 1

Genes (45): FAM110B, SLAMF6, FAM181A, CLEC5A, MAPK8, NCF1, MTCL2, PTX3, CXorf38, PLAGL1, DGKD, ZNF845, SYDE2, TLR2, PPM1N, ASIP, S100A12, VCAN, KCNA3, RPH3AL, RUMY1, TRPC6, MARCKS, RSAD2, PIF1, KIAA1143, PTGER4, ANO5, EFS, NMB, SDCCAG8, NBN, STAT5A, SLC12A5, ITPR2, IL7R, DOCK10, RAB11FIP2, E2F3, ZBTB1, CREM, CEACAM21, CRIM1, SCARF1, CCDC180
Column: 41392_2023_1511_MOESM2_ESM.xlsx-E6b_Regulatory_unit_top_genes-Unnamed_1792
Caption: to various clusters using well-established sets of marker genes (Fig. 3c and Supplementary Data **1**)  Supplementary Data 1

Genes (40): MGME1, MAFA, ZFYVE28, TIGD6, NMUR1, KBTBD6, SLC60A2, HLA-A, FAAH, CALCA, PPP1R37, SERPINB7, ZNF528, KLK10, SPIN2B, GABARAP, CYP3A5, SOX1, GP2, ZNF433, TMCO6, KCNK15, HIP1, ZBTB7B, LRRC75A, DNAJC12, VPS33B, CCDC122, SCGN, SHBG, SOX15, EVA1A, EEF2KMT, SPATA25, CLEC18A, SERPINF1, RNF113A, QSOX2, QPCT, SDR16C5
Column: 41392_2023_1511_MOESM2_ESM.xlsx-E6b_Regulatory_unit_top_genes-Unnamed_1793
Caption: to various clusters using well-established sets of marker genes (Fig. 3c and Supplementary Data **1**)  Supplementary Data 1

Genes (43): NUAK2, BCS1L, EP300, ANKRD13D, GTPBP4, STXBP1, CDKN1C, KAT2B, ESCO1, CLCN5, PIK3CB, ARID3B, STAT5B, MTERF1, PRUNE1, ACBD4, BCL9, SLC45A4, CCDC71L, ZNF284, ZNF865, ITGA3, FPGT-TNNI3K, ABHD4, CRISP3, RNF213, FCHSD1, ZNF12, MYSM1, NAA35, RASSF9, USP20, PWWP2A, KMT2C, ZNF638, ZNF644, SCML4, PHKA1, GABRB3, EFCAB6, TNFRSF11B, SLC7A6, ANAPC2
Column: 41392_2023_1511_MOESM2_ESM.xlsx-E6b_Regulatory_unit_top_genes-Unnamed_1794
Caption: to various clusters using well-established sets of marker genes (Fig. 3c and Supplementary Data **1**)  Supplementary Data 1

Genes (37): RAI2, LRP4, GSDMC, MTTP, NUGGC, IKZF4, FZD4, ZHX3, ATG2B, NPIPB6, DHFR2, MFSD2A, CDC14A, ZNF175, THEMIS, PARG, UHRF2, HSD17B13, ZNF416, ANXA4, GRIK2, PIK3CA, PKN3, PBXIP1, ENTPD2, HMGXB3, H2AC20, CHI3L2, ZNF618, FBXL12, PPP1R14D, STXBP4, ZNF45, ZNF700, RNF121, FMO4, DACH2
Column: 41392_2023_1511_MOESM2_ESM.xlsx-E6b_Regulatory_unit_top_genes-Unnamed_1795
Caption: to various clusters using well-established sets of marker genes (Fig. 3c and Supplementary Data **1**)  Supplementary Data 1

Genes (39): KBTBD7, TUB, NR5A2, AXDND1, TEX26, CACNA1H, PLSCR4, GFRA1, SCLT1, KIF24, MVK, EME2, VXN, INTS6L, FMO3, MICALL2, RGL4, TBC1D31, CCDC148, ZNF607, KLHL15, TMEM268, ATF2, SHH, SAA4, TMEM70, THBS1, TMED8, CFAP20, CCDC102A, ZNF853, SLC39A11, ZSWIM4, TIMM50, GATD1, CTDP1, CDKL2, MXRA5, TEKT3
Column: 41392_2023_1511_MOESM2_ESM.xlsx-E6b_Regulatory_unit_top_genes-Unnamed_1796
Caption: to various clusters using well-established sets of marker genes (Fig. 3c and Supplementary Data **1**)  Supplementary Data 1

Genes (38): IGLL5, CCK, RERGL, CYTL1, MIA, NSL1, YY1AP1, HFE, ZNF527, ZNF19, F2R, TMEM268, PHLDB2, ARB2A, XCL2, MCAM, MISO1, ADGRG2, TMEM237, CACNA1D, NOPCHAP1, SERPINB13, FANCE, CDH8, MRGBP, WDSUB1, CXCL11, NUP205, FCER1A, KRT23, COG3, HAUS6, LMF2, PGLYRP2, MEI1, MEOX1, AVL9, ZNF280C
Column: 41392_2023_1511_MOESM2_ESM.xlsx-E6b_Regulatory_unit_top_genes-Unnamed_1797
Caption: to various clusters using well-established sets of marker genes (Fig. 3c and Supplementary Data **1**)  Supplementary Data 1

Genes (42): LONRF1, STARD9, HTN1, ACKR3, PYCR3, NLRX1, FBXO16, RPS6KA6, IKZF1, EHHADH, CKMT2, MFSD6L, PRR5L, CXCR6, ZMYND11, C6orf141, TMEM171, SCN7A, PCDHB13, EDC3, DUS2, PAX5, PELP1, ADAT2, NINL, RELT, USHBP1, GOLGA6L4, TTC23, FAM193B, TIGD6, TFPI2, NUDT10, B3GALT2, HOXB4, NOTCH4, NRXN3, ITGAM, CCR2, LPCAT2, MYO1G, RTTN
Column: 41392_2023_1511_MOESM2_ESM.xlsx-E6b_Regulatory_unit_top_genes-Unnamed_1798
Caption: to various clusters using well-established sets of marker genes (Fig. 3c and Supplementary Data **1**)  Supplementary Data 1

Genes (49): KRT31, ANKS1B, ELP4, XK, ALDH3A1, DDX55, ZNF473, CYTH2, KLHL41, SPESP1, HACD3, TEDC2, PSMA4, LGALS3, IL5RA, YIPF2, AARS1, LIG3, BCCIP, RLIG1, BRIX1, MTFR2, TRAPPC14, FASTKD2, UXS1, FBXW9, EID3, ZNHIT2, DNTTIP2, SNAPC1, ZNF668, ISYNA1, RIBC2, GPR83, TSG101, AKR1B10, GTF3C4, CR1L, WFDC3, NSL1, TRMT61B, ACADVL, NUDT6, SLC26A4, ACTL6A, GATB, TMEM115, ZFY, MAGOHB
Column: 41392_2023_1511_MOESM2_ESM.xlsx-E6b_Regulatory_unit_top_genes-Unnamed_1799
Caption: to various clusters using well-established sets of marker genes (Fig. 3c and Supplementary Data **1**)  Supplementary Data 1

Genes (46): CLCF1, WDR75, HSPB1, SAA4, MTAP, MYF6, CDKN1A, ZBTB2, ZNF35, AADAC, RAB11FIP2, SLC18A2, ZPLD1, ACTL10, HSPBAP1, CYTH4, SLX4IP, DNASE1L1, FGF13, OTUD1, SIRPD, PTPN6, IPO11, RIPK3, ICAM2, GCLC, GSN, CD33, TAS2R14, LILRB3, DPYSL3, HAPLN3, TTC38, D2HGDH, PI4K2A, SAA1, OPLAH, DXO, SNCG, OBSCN, TAMM41, CD9, WDR18, RPF2, TBP, CLCN5
Column: 41392_2023_1511_MOESM2_ESM.xlsx-E6b_Regulatory_unit_top_genes-Unnamed_1800
Caption: to various clusters using well-established sets of marker genes (Fig. 3c and Supplementary Data **1**)  Supplementary Data 1

Genes (38): MSL2, DNMBP, HYAL3, GZF1, TMEM187, CPLANE2, CLCN2, ANAPC4, SLC1A4, R3HCC1L, GTF2H1, ORC5, POMT1, RASSF1, APOLD1, GNGT2, KIF18A, ZNF816, ZNF329, RFFL, TRIM6, EDEM2, ZNF232, DNAJC27, AIFM2, CDKN3, ZBED8, TRIM59, BLM, TIMM29, ZNF784, CCAR1, SLC46A2, MED23, SLC52A1, LCLAT1, UBFD1, CCDC47
Column: 41392_2023_1511_MOESM2_ESM.xlsx-E6b_Regulatory_unit_top_genes-Unnamed_1801
Caption: to various clusters using well-established sets of marker genes (Fig. 3c and Supplementary Data **1**)  Supplementary Data 1

Genes (37): ARHGEF38, IFNG, NPTX1, PRSS57, DHX58, ZNF727, CADM1, TMEM184A, LRRK1, LPIN3, FXYD5, DYNC1I1, ZBTB24, ERN1, SLC22A17, ITGB7, LRGUK, PANK1, HSH2D, PPP1R3D, INPP5D, ZNF324, IL18RAP, GTF2IRD2, HMCN1, SPATA32, SLC35F5, ACSS1, RBM38, RASAL3, RBMS3, ZSCAN31, ESF1, RORC, KLRC2, ID2, SPINDOC
Column: 41392_2023_1511_MOESM2_ESM.xlsx-E6b_Regulatory_unit_top_genes-Unnamed_1802
Caption: to various clusters using well-established sets of marker genes (Fig. 3c and Supplementary Data **1**)  Supplementary Data 1

Genes (36): ANGPT1, RAB42, NSUN6, INO80D, NSUN7, VWA5B2, TPM1, SLC50A1, GZMH, FBXL8, FAM153A, CELSR3, TRAPPC4, HPRT1, SLC4A10, DSCC1, ZNF225, ZNF322, SLC25A43, PPP1R1A, SLC34A2, CALD1, CCNE2, PANK1, CYP2W1, LTB4R, RASGRF2, RAB3B, SSC5D, MFSD8, MYH11, IRAG1, MTHFD2, DACH1, EGR2, UVRAG
Column: 41392_2023_1511_MOESM2_ESM.xlsx-E6b_Regulatory_unit_top_genes-Unnamed_1803
Caption: to various clusters using well-established sets of marker genes (Fig. 3c and Supplementary Data **1**)  Supplementary Data 1

Genes (40): FMO4, AGAP6, IKZF4, ZNF416, FAM110A, NEURL1B, IPMK, DHFR2, PARG, MAMDC2, IMMP2L, MTTP, FBXL12, SKAP1, USP4, LRP4, GSTA2, FZD4, AGBL2, CHRNB1, THEMIS, ZNF701, ZNF101, CCR2, H2AC20, SLC61A1, ARHGEF39, PRR3, GRIK2, FERMT2, KIF11, EFHB, GHRL, ANKRD35, STXBP4, ENTPD2, PKN3, CYB561D2, PASK, SAFB
Column: 41392_2023_1511_MOESM2_ESM.xlsx-E6b_Regulatory_unit_top_genes-Unnamed_1804
Caption: to various clusters using well-established sets of marker genes (Fig. 3c and Supplementary Data **1**)  Supplementary Data 1

Genes (38): ST3GAL3, DPYSL3, SULT1C4, TRPM7, TGFBR1, PLN, ICOS, PPP2R2B, ACKR4, NCAM1, GRIA3, GASK1A, ADAM33, PPFIA4, SYNE3, SYNE1, RNF150, LILRB3, PCCA, RAD51D, KCNAB1, NFAM1, AOX1, SLC25A27, GSX2, PELO, PPP1R12B, TLR6, DDX20, PRUNE2, APBB1, ANGPT1, FLNA, FILIP1L, IRX1, SCN7A, SLC39A14, NRXN3
Column: 41392_2023_1511_MOESM2_ESM.xlsx-E6b_Regulatory_unit_top_genes-Unnamed_1805
Caption: to various clusters using well-established sets of marker genes (Fig. 3c and Supplementary Data **1**)  Supplementary Data 1

Genes (35): TOP3A, PHLDA3, REXO4, ZNF708, PHKA2, DPY19L4, MAP1S, CDKN1A, EME2, POLR2D, TAF6L, DORIP1, MKRN2OS, ZNF490, IYD, BOD1L2, KCNA1, GSAP, SEC61A2, ZNF433, CYGB, RIPK1, VAMP1, RBM15, CXCL1, TBC1D15, APBB3, PPP2R5B, TMEM184A, SEC14L4, HYAL3, NUDT12, HTN3, CACTIN, GMNN
Column: 41392_2023_1511_MOESM2_ESM.xlsx-E6b_Regulatory_unit_top_genes-Unnamed_1806
Caption: to various clusters using well-established sets of marker genes (Fig. 3c and Supplementary Data **1**)  Supplementary Data 1

Genes (43): MAP2K5, GTF2IRD1, CCDC97, RHBDF2, SPINDOC, C19orf12, FAM9A, CENPP, DIP2B, DEPDC5, NPPC, PHF8, CRAMP1, SLC35A2, MEMO1, VEZF1, RPP14, IRAK4, BTBD1, SLC1A7, KIFC2, ATF6, POLQ, RCCD1, ARFRP1, EEF1G, TMEM86A, ATP8A1, LRRC58, TMPRSS3, USH1C, RBBP5, MIER2, ZDHHC23, NRBP2, LRRC40, FOXJ3, UBASH3A, ZNF557, MED26, RNF144B, ZNF449, AKAP7
Column: 41392_2023_1511_MOESM2_ESM.xlsx-E6b_Regulatory_unit_top_genes-Unnamed_1807
Caption: to various clusters using well-established sets of marker genes (Fig. 3c and Supplementary Data **1**)  Supplementary Data 1

Genes (47): ADCY1, THAP6, RGMA, NKAPL, CCDC121, FBXO48, USF3, LIAS, FAAH2, TNF, EMP3, KANK3, GLT1D1, MCM2, COL21A1, HSDL2, TFAP4, FUT8, CLSTN3, ACTR5, RFTN2, CHODL, KCNA1, PHYHIP, PEPD, TPRA1, GALNT13, SYDE2, FXYD6, KPTN, AADAC, TANGO2, PTP4A3, P2RX4, CD28, TMOD2, PAQR7, SIMC1, ZNF300, TMEM161A, ZNF540, FMO1, CCBE1, NRIP3, MXRA8, TMEM38B, LRRC17
Column: 41392_2023_1511_MOESM2_ESM.xlsx-E6b_Regulatory_unit_top_genes-Unnamed_1808
Caption: to various clusters using well-established sets of marker genes (Fig. 3c and Supplementary Data **1**)  Supplementary Data 1

Genes (31): ARHGEF5, REEP6, KLF15, HMGCS2, ZFR2, GPR135, MAP3K7CL, ITM2C, RSPH10B2, PRMT2IP, CDK2AP1, PALD1, UNC80, PCBP4, NMUR1, SERPINI1, C19orf44, CNTN5, BRCA1, MT4, ARAP1, SSPN, TMIE, HPX, PPP1R9A, RLIG1, MAT1A, CHRM1, BMPR1B, NLGN4Y, CHST1
Column: 41392_2023_1511_MOESM2_ESM.xlsx-E6b_Regulatory_unit_top_genes-Unnamed_1809
Caption: to various clusters using well-established sets of marker genes (Fig. 3c and Supplementary Data **1**)  Supplementary Data 1

Genes (40): IL12RB1, HUS1, ARAP1, RRM2B, UCHL5, DMXL2, MAP4, CCNL2, NRSN2, NOTCH4, CLUL1, MAN2A1, MAP3K2, AGAP2, CAVIN4, CD1C, CLDN15, ARMC6, STAT5A, RAD51B, UTY, RUFY1, MEF2A, MIIP, PENK, RIF1, FLT1, ROCK2, ARHGAP22, SPAST, RASIP1, SLFN11, FBXL4, ZNF45, GJB7, ZWILCH, SHOC2, CMIP, BRPF3, CD27
Column: 41392_2023_1511_MOESM2_ESM.xlsx-E6b_Regulatory_unit_top_genes-Unnamed_1810
Caption: to various clusters using well-established sets of marker genes (Fig. 3c and Supplementary Data **1**)  Supplementary Data 1

Genes (38): ZNF98, SIRT1, GPATCH1, CDKL2, LURAP1L, SLC26A4, MSMO1, C1QTNF9, ZNF708, SAV1, CYP51A1, KLHL3, SLC12A2, HIRA, RIMS1, ADRA2A, SHISA4, FICD, ZNRF3, AVPR2, FER, RHOJ, GLIPR1L2, FTO, POFUT4, PCSK4, CLCA2, CORO2B, CXCL6, LAG3, LYRM7, NKX2-1, AMT, TRIQK, CDKL1, LMO3, NT5C3A, GPER1
Column: 41392_2023_1511_MOESM2_ESM.xlsx-E6b_Regulatory_unit_top_genes-Unnamed_1811
Caption: to various clusters using well-established sets of marker genes (Fig. 3c and Supplementary Data **1**)  Supplementary Data 1

Genes (38): WDR6, NAT1, YY2, IFI44L, SPTSSB, SDHAF1, FBXL4, GIMAP8, DPY19L2, GRAMD4, GABARAP, LRRC32, ZBP1, TSEN34, FN3K, FBXO48, CACTIN, LEAP2, DIPK1A, ZNF681, ZNF493, FDXACB1, H3C1, TXNDC16, PCCA, UQCC1, ZDHHC2, SARS2, C16orf89, HPX, FHIP1A, ZNF514, CENPA, ALDH5A1, TBCK, STRIP1, GLI3, ZNF362
Column: 41392_2023_1511_MOESM2_ESM.xlsx-E6b_Regulatory_unit_top_genes-Unnamed_1812
Caption: to various clusters using well-established sets of marker genes (Fig. 3c and Supplementary Data **1**)  Supplementary Data 1

Genes (40): SCN9A, ADH7, F12, NAIF1, SPRR1A, MT1G, EPHB2, AGBL3, ITGA2, TRAF1, GABPB1, VIPAS39, GSTCD, RAB11FIP2, DGKH, CGAS, MLXIPL, AKAP6, TRIM6, MT1M, C1orf54, ZNF354A, WDR3, KCNK7, CAPN11, ZNF814, MC1R, RUMY4, ZNF345, BIRC7, ZNF324, PIGM, TAF9B, ZNF584, TRMT13, YJEFN3, CA10, GAB3, PNPO, TADA1
Column: 41392_2023_1511_MOESM2_ESM.xlsx-E6b_Regulatory_unit_top_genes-Unnamed_1813
Caption: to various clusters using well-established sets of marker genes (Fig. 3c and Supplementary Data **1**)  Supplementary Data 1

Genes (37): HMGCS2, CCT7, PPP1R9B, GRAP2, ANKFN1, ACAT1, IL5, HSPD1, PTGS1, LTC4S, TBCEL, IL17RD, NPIPB5, RGS7BP, PEDS1, NPAS3, ATP10D, SLC9C2, TMEM187, DGKQ, RTP4, IRAK1BP1, ODAD1, TTC21B, BBS10, PTCD1, ORC6, LRMDA, CEP44, SYNGAP1, WDR86, DYNLT4, SRARP, LATS2, CD33, AP3M2, GLCCI1
Column: 41392_2023_1511_MOESM2_ESM.xlsx-E6b_Regulatory_unit_top_genes-Unnamed_1814
Caption: to various clusters using well-established sets of marker genes (Fig. 3c and Supplementary Data **1**)  Supplementary Data 1

Genes (43): SENP7, SLC7A5, LAMB3, JAG2, ASGR2, SPIDR, CCR2, FAM86B1, TNS4, KNTC1, N4BP3, QRICH2, LURAP1, EXOSC5, ODC1, ERCC2, OCRL, LAMA3, ABAT, GPHN, GTF2F2, BCL9, ZKSCAN4, AP5S1, NAA30, CCR5, COL17A1, EGFL6, ANKAR, CLEC10A, ANO10, FST, CD69, GJB4, KIT, GJB2, CLEC4D, VWDE, LAMC2, SOX4, CITED4, DAGLA, ARHGEF2
Column: 41392_2023_1511_MOESM2_ESM.xlsx-E6b_Regulatory_unit_top_genes-Unnamed_1815
Caption: to various clusters using well-established sets of marker genes (Fig. 3c and Supplementary Data **1**)  Supplementary Data 1

Genes (40): SAV1, LAMP5, STXBP4, CNTN5, RBM20, POSTN, ZNF19, LRRC8C, HEATR9, CEP19, ATP2B4, ARID3A, ADAMTS14, STAT5A, HDGF, COL1A2, ZNF28, ATP6V0A2, RIIAD1, TRAF3, FAM81A, SCML4, ST3GAL5, PTPN21, TRIM28, KIF4A, SMYD5, CCDC97, FSIP1, MERTK, THEM6, KRT79, GRAMD2A, PCYT1B, PDGFRA, H2BC12, KLHL23, ZNF717, SAMD9, COL3A1
Column: 41392_2023_1511_MOESM2_ESM.xlsx-E6b_Regulatory_unit_top_genes-Unnamed_1816
Caption: to various clusters using well-established sets of marker genes (Fig. 3c and Supplementary Data **1**)  Supplementary Data 1

Genes (37): SYCP2, MPPED2, TRIM68, UGT1A8, RAB3D, MED20, RCL1, MIX23, EMP3, MPP4, KIF15, MRE11, NANP, DONSON, NAA15, SAMD13, BTBD19, ZNF485, CAMTA2, SLC12A8, NEK8, HOMEZ, C4orf33, ZNF28, REEP6, RAD51, MACIR, UBQLN2, DDX23, RBM12, AASS, SLC35D4, ITGA7, ZNF571, ZSCAN22, CORO6, ANKRD27
Column: 41392_2023_1511_MOESM2_ESM.xlsx-E6b_Regulatory_unit_top_genes-Unnamed_1817
Caption: to various clusters using well-established sets of marker genes (Fig. 3c and Supplementary Data **1**)  Supplementary Data 1

Genes (42): C7, ZNF503, CCK, EXTL2, SERPINB13, FBLN1, CABLES1, NTHL1, LEPR, MMP2, VWA2, FKBP10, TNXB, OGG1, PTGDR, LAMA2, CXCL11, TCF21, CTSK, FAM111B, PSG2, NFATC4, PTGIS, PPP6R1, COX4I2, PTGDS, PODN, POLM, CD40, DEPP1, COXFA4L2, B3GALT2, RCN3, ACTR3B, IL1A, NOTCH3, F13A1, DDR2, CYP2A6, SVEP1, PDGFRB, MICA
Column: 41392_2023_1511_MOESM2_ESM.xlsx-E6b_Regulatory_unit_top_genes-Unnamed_1818
Caption: to various clusters using well-established sets of marker genes (Fig. 3c and Supplementary Data **1**)  Supplementary Data 1

Genes (44): SPRR2A, CPLANE2, CCDC138, PNLDC1, ZNF471, NOVA1, CCNA1, SUGCT, LILRA4, FOXF1, GZMB, KCTD15, UCHL1, TIMM22, TMEM40, C22orf23, LIN7A, PRMT5, KPTN, FAM241B, EPOR, ZNF526, LRWD1, RWDD4, CDC20, NR2F1, CD101, SNF8, IRF7, NDUFAF3, COX4I2, STIP1, MUC21, EIF2B4, PTGDS, IFT74, A2ML1, OLFML2B, DLX2, ADCY1, PHB2, ZNF22, ZNF232, CDK10
Column: 41392_2023_1511_MOESM2_ESM.xlsx-E6b_Regulatory_unit_top_genes-Unnamed_1819
Caption: to various clusters using well-established sets of marker genes (Fig. 3c and Supplementary Data **1**)  Supplementary Data 1

Genes (38): CDCA3, RBM48, IGLL1, GLMN, CD200, CXXC1, MFN1, ZNF224, IGLL5, ZNF436, MIXL1, UPB1, CRYBG2, IGIP, PHKA1, UBTD1, FAM219A, EID3, CEP295, MT1G, MICAL2, RAD9A, ZNF250, EPHB2, PLCD1, TTC23, CSF1, EIF2B1, PXK, TSHR, LGALSL, SLC60A2, JAK3, PUS7L, PLS3, GPR37, ITGA4, ALG9
Column: 41392_2023_1511_MOESM2_ESM.xlsx-E6b_Regulatory_unit_top_genes-Unnamed_1820
Caption: to various clusters using well-established sets of marker genes (Fig. 3c and Supplementary Data **1**)  Supplementary Data 1

Genes (45): P2RY13, SPTLC3, ARHGAP22, PHLDB2, ELN, NTAQ1, LYPD1, ZNF32, ADRA2A, EPHX1, SF1, TRAF3IP3, CNGA1, SVEP1, FSTL3, ALKAL1, CD8B, SP140L, ZNF497, ZNF791, MS4A6A, WNT11, ZNF774, AMT, EXT1, MAPK12, SUGCT, PGM5, FCER1A, IL26, DDIT4L, PAPPA, CCN2, LIMD2, HEATR9, AP3M2, GON4L, TMEM177, CACNG8, VEGFA, BBOX1, NHLRC3, PNPLA3, INPP5B, ROGDI
Column: 41392_2023_1511_MOESM2_ESM.xlsx-E6b_Regulatory_unit_top_genes-Unnamed_1821
Caption: to various clusters using well-established sets of marker genes (Fig. 3c and Supplementary Data **1**)  Supplementary Data 1

Genes (42): FARS2, ZNF430, NR1D2, SLC4A1AP, DUSP7, ADGRE2, IL17C, ING5, KIR2DL2, USP35, SAA2, ATXN3L, RAD51B, DBR1, HAUS4, TMEM198, KBTBD6, ATXN7L3, CXCL2, GPD2, MAP4K3, MFSD2B, LANCL2, GEN1, ZNF813, NAA25, GPR75-ASB3, COMP, H4C2, PLXNA3, ALOX15B, ZNF513, ZNF107, MS4A3, RANBP6, NAXD, CROT, MRM2, FOXK1, GPHRA, LMF1, FHDC1
Column: 41392_2023_1511_MOESM2_ESM.xlsx-E6b_Regulatory_unit_top_genes-Unnamed_1822
Caption: to various clusters using well-established sets of marker genes (Fig. 3c and Supplementary Data **1**)  Supplementary Data 1

Genes (37): DUS4L, FADS3, ROM1, FGFRL1, TMEM100, MICU3, TSC22D3, RASSF8, VCAN, CASTOR1, C1orf159, ASGR2, MTM1, NAT9, CYB561D1, ZNF639, BMX, GPR75-ASB3, GPRIN2, ZNF580, STK3, HEXD, RRAGB, HACD1, CENPF, KICS2, SAMD1, ADPRHL1, PLA2G2A, PNPLA7, STMN3, RASGRP1, HR, ZSCAN16, STXBP3, BRME1, FBXO44
Column: 41392_2023_1511_MOESM2_ESM.xlsx-E6b_Regulatory_unit_top_genes-Unnamed_1823
Caption: to various clusters using well-established sets of marker genes (Fig. 3c and Supplementary Data **1**)  Supplementary Data 1

Genes (40): HABP4, FBXO17, ZMYM3, ATP7A, GBP1, SCNN1B, LDHD, LRRC4, RXRB, RAI2, TLR6, BAG4, GBP4, STRADB, IFIT3, CAV1, NMNAT3, ZFAT, IFIT5, NOXO1, NTRK2, SYNE3, LEMD1, UTP6, NECTIN3, PTN, CARD10, APOL2, PLCG1, TCEANC, PANX1, DDX60, AATF, CMPK2, RNF213, GBP5, DCLRE1A, CLYBL, ZNF512, DEFB124
Column: 41392_2023_1511_MOESM2_ESM.xlsx-E6b_Regulatory_unit_top_genes-Unnamed_1824
Caption: to various clusters using well-established sets of marker genes (Fig. 3c and Supplementary Data **1**)  Supplementary Data 1

Genes (49): TRIM39, BICD1, IL19, HIP1R, NEB, MREG, ODR4, KPNA7, ELP2, KRT16, UNC45A, GSKIP, BTN3A1, PHF11, GAB1, INPP5J, ZNF516, KDM2A, PAN2, FCHSD2, BIRC2, MACF1, PWWP2A, SCAF1, SPTLC2, PIF1, USP42, NOP9, TAF1, CCNY, CXCL8, SLC60A2, NUP155, BMP7, KTI12, ASXL1, TRNP1, ZNF626, PGPEP1, ERLIN1, SEC24B, PIK3CB, ICE2, GMEB2, ZNF75D, ALS2, PCED1A, ARRDC2, KLHDC10
Column: 41392_2023_1511_MOESM2_ESM.xlsx-E6b_Regulatory_unit_top_genes-Unnamed_1825
Caption: to various clusters using well-established sets of marker genes (Fig. 3c and Supplementary Data **1**)  Supplementary Data 1

Genes (45): ZBTB35, NOXO1, CAGE1, PPP1R16A, MAP1LC3A, WASHC2A, CASTOR1, MAGI1, DNAJA3, MBNL2, BMERB1, BSDC1, AFDN, ZNF862, GRAMD4, P4HA1, TARBP2, GABRP, BSND, BICRA, NCALD, SHC4, AGBL5, FAM184B, DDX11, CD46, TYW2, DLAT, CCL28, MYOM2, MYEOV, LYPD6, FOXK1, WWC1, FBXO6, PLCB1, ALDH1A3, FAAP100, FAM171B, TCF3, COBL, ARHGEF37, SCUBE2, PROM1, EPM2A
Column: 41392_2023_1511_MOESM2_ESM.xlsx-E6b_Regulatory_unit_top_genes-Unnamed_1826
Caption: to various clusters using well-established sets of marker genes (Fig. 3c and Supplementary Data **1**)  Supplementary Data 1

Paper: PMC10256976 (part 34 of 42)
